Gene lists read by software from the paper's tables and supplementary files (Rummagene). Names were converted to human gene symbols, whatever the organism studied; row order is not kept.

Genes (22): ATP5F1D, NDUFA10, NDUFA13, NDUFS8, MT-ND4, PRDX5, UQCRC1, NDUFS2, PRDX3, NDUFS3, HSD17B10, CYCS, ATP5PB, CPT1A, NDUFS1, ATP5F1C, NDUFB10, MT-CO2, SOD2, COX4I1, COX5A, ATP5ME
Column: zdb288.nxml--Symbol
Caption: pathways of mitochondrial dysfunction and oxidative phosphorylation were over-represented and mainly decreased in expression (**Table 3**)  Effect of diabetes and insulin therapy on representative proteins annotated to oxidative phosphorylation and mitochondrial dysfunctionDiabeticATP5C1ATP5DATP5F1ATP5ICOX2COX4I1COX5ACPT1ACYCSHSD17B10ND4NDUFA10NDUFA13NDUFB10NDUFS1NDUFS2NDUFS3NDUFS8PRDX3PRDX5SOD2UQCRC1

Paper: PMC3012184
